Paper: PMC9246580
Source: Rummagene, which extracts columns of genes from supplementary tables. Genes are given as human symbols even where the study used another organism, and not in the table's order.

Column: ECAM2022-9061752.nxml--Targets
Caption: targets (Figures 6(a)–6(j)). The predicted binding energy of 10 protein targets is shown in **Table 1**  Results of molecular docking between active components and potential targetsKaempferolCCND1ICAM1IL1BIL-6MMP1MMP3MMP9MYCSRTPINE1VEGFA
Genes (9): VEGFA CCND1 ICAM1 IL6 MMP3 IL1B MYC MMP9 MMP1
